Source: Rummagene, which extracts columns of genes from supplementary tables. Genes are given as human symbols even where the study used another organism, and not in the table's order.

Genes (15): DDX28, FASTKD2, MALSU1, MIEF1, MTERF3, MTERF4, NGRN, NSUN4, PTCD1, RPL22L1, RPUSD4, SUPV3L1, TRMT61B, TRUB2, YARS2
Column: gky701.nxml--Name
Caption: To comprehensively determine the interactome of GTPBP**1**  GTPBP10-associated factorsSMCR7LMTERF4MALSU1DDX28NSUN4TRUB2YARS2NGRNRNMTL1/MRM3GTPBP7/MTG1PTCD1FASTKD2WBSCR16/RCC1LSUPV3L1MTERF3TRMT61BRPUSD4HSPA9/mtHSP70RPL22L1PNPT1/PNPASEPMPCA/MPPA

Paper: PMC6144781
